Source: Rummagene, which extracts columns of genes from supplementary tables. Genes are given as human symbols even where the study used another organism, and not in the table's order.

Genes (5): ACADVL CPT2 HADHA SLC25A20 TRIM39
Column: v1.xml-Table_5-Diagnosis

Paper: PMC4561603
